Paper: PMC12472226
Gene lists read by software from the paper's tables and supplementary files (Rummagene). Names were converted to human gene symbols, whatever the organism studied; row order is not kept.

Column: pharmaceuticals-18-01323.nxml-Table_3-Gene
Genes (8): HDAC1 HTR1A HTR2A HTR2C HTR7 MAPK1 PRKCB PRKCG
